Paper: PMC7386495
Source: Rummagene, which extracts columns of genes from supplementary tables. Genes are given as human symbols even where the study used another organism, and not in the table's order.

Column: media-1.xlsx-SuppTab12-Purity-Gene
Caption: addition, proteolytic digestions followed by proteomic analyses confirmed that the proteins were highly purified (**Supplemental Table, Tab 12**)  Supplemental Table Tab 1. Glycans modeled as Abundance, Oxford Class, and Processed.Supplemental Table Tab 2. Cys0015-Cys0136 Disulfide Linked Peptide for SARS-CoV-2 S.Supplemental Table Tab 3. Detection of N-linked glycans released from SARS-CoV-2 S and human ACE2. Relative abundance (prevalence) of each species is calculated based on peak intensity in full MS.Supplemental Table Tab 4. Detection of O-linked glycans released from SARS-CoV-2 S and human ACE2. Relative abundance (prevalence) of each species is calculated based on peak intensity in full MS.Supplemental Table Tab 5. N-linked glycan occupancy at each site of SARS-CoV-2 S and human ACE2. Occupancy is calculated using spectral counts assigned to the 18O-Asp-containing (PNGaseF-cleaved) and/or HexNAc-modified (EndoH-cleaved) peptides and their unmodified counterparts. Sequon refers to the Asn-x-Ser/Thr/Cys, Asn-Gly-x sequences.Supplemental Table Tab 6. N-linked glycan compositions identified at each site of SARS-CoV-2 S and human ACE2. Asn(N)# indicates the numbers of asparagines in protein sequences. In compositions: N=HexNAc, H=Hexose (Hex), F=Fucose (Fuc), A=Neu5Ac, S=Sulfate. In fucosylation: NoFuc=No Fuc identified; 1Core=One Fuc identified at core position; 1Term=One Fuc identified at terminal position; 1Core and 1Term=One Fuc identified as a mixture of core and terminal positions; 1Core1Term=Two Fuc identified and one is at core and the other is at terminal; 2Term=Two Fuc identified at terminal positions; 1Core1Term and 2Term=Two Fuc identified as a mixture of core and terminal positions; 1Core2Term=Three Fuc identified and one is at core and the others are at terminal; 3Term=Three Fuc identified at terminal positions; 1Core2Term and 3Term=Three Fuc identified as a mixture of core and terminal positions; 1Core3Term=Four Fuc identified and one is at core and the others are at terminal; 4Term=Four Fuc identified at terminal positions; 1Core3Term and 4Term=Four Fuc identified as a mixture of core and terminal positions; 1Core4Term=Five Fuc identified and one is at core and the others are at terminal.Supplemental Table Tab 7. N-linked glycan types identified at each site of SARS-CoV-2 S and human ACE2. All N-linked glycans are categorized into 3 types: high-mannose, hybrid and complex.Supplemental Table Tab 8. N-linked glycan oxford classes identified at each site of SARS-CoV-2 S and human ACE2. All N-linked glycan compositions are categorized into 22 classes: M9 to M5 respectively is defined as HexNAc(2)Hex(9~5)Fuc(0~1); M1–M4 is defined as HexNAc(2)Hex(4~1)Fuc(0~1); Hybrid is defined as HexNAc(3~6)Hex(5~9)Fuc(0)NeuAc(0~1) and F-Hybrid is defined as HexNAc(3~6)Hex(5~9)Fuc(1~2)NeuAc(0~1). Complex-type glycans are classified based on the number of antenna, fucosylation, and sulfation:HexNAc(3)Hex(3~4)Fuc(0)NeuAc(0~1) is assigned as A1 withHe [...]
Genes (14): ACE2, PKM, PXDN, TNC, CLSTN1, HSPA1A, NUCB1, EEF2, NID1, SFPQ, GAPDH, LTBP4, GRN, FBN1
